Paper: PMC11308685
Gene lists read by software from the paper's tables and supplementary files (Rummagene). Names were converted to human gene symbols, whatever the organism studied; row order is not kept.

Column: 12951_2024_2756_MOESM1_ESM.docx-1-Gene
Genes (5): MMP9 MMP2 MRC1 CD80 GAPDH
